Source: Rummagene, which extracts columns of genes from supplementary tables. Genes are given as human symbols even where the study used another organism, and not in the table's order.

Genes (5): MITF, NGF, NMI, P4HB, SLC12A3
Column: sensors-16-00497.nxml--Similarity_Measure
Caption: **Table 1**  Quantitative evaluation of the performance of three different similarity measures in the blood vessel registration algorithm using the DSI and the Hausdorff distance. The values in bold are the best obtained among the three similarity measures. * Indicate that the algorithm failed to find the correct vascular segmentDSINGFNMINCCMI

Paper: PMC4851011
